Paper: PMC11567647
Gene lists read by software from the paper's tables and supplementary files (Rummagene). Names were converted to human gene symbols, whatever the organism studied; row order is not kept.

Column: v1.xml-Table_1-Gene
Genes (10): TTN ATM NF1 LDLR TSC2 MSH6 APC BRCA2 BRCA1 MSH2

Column: v1.xml-Table_2-Gene
Genes (10): MSH6 FBN1 BRCA1 MLH1 RYR1 MSH2 LDLR APC BRCA2 TSC2

Column: v1.xml-Table_3-Gene
Genes (7): APOB GATM AGXT ABCA4 GRHPR LDLR PCSK9
